Paper: PMC6558024
Source: Rummagene, which extracts columns of genes from supplementary tables. Genes are given as human symbols even where the study used another organism, and not in the table's order.

Column: main.nxml--Other_potential_concomitant_resistance_mechanisms
Genes (5): AXL, CDKN2A, EGFR, MET, PIK3CA

Column: mmc3.xlsx-recurrent_genomic_alterations-Unnamed_2
Caption: in the heatmap (Fig. 2). Allelic fraction and copy number information are available in **Supplementary Table S2**  Supplementary Table S2Recurrent genomic alterations upon abivertinib progression
Genes (22): ARID1A, CDKN2A, CTNNB1, DOT1L, EGFR, ERBB2, GRIN2A, HGF, IGF1R, IKZF1, LRP1B, MET, MYC, NF2, NFKBIA, NKX2-1, NOTCH2, PIK3CA, PMS2, RB1, SMAD4, TP53
